Paper: PMC11935995
Gene lists read by software from the paper's tables and supplementary files (Rummagene). Names were converted to human gene symbols, whatever the organism studied; row order is not kept.

Column: SMSC-2-2100116.nxml-Table_1-Gene
Genes (11): ACAN, CCL5, CD80, COL2A1, COL6A1, CXCL8, GAPDH, IL6, MRC1, MSR1, SOCS1
